Paper: PMC10867254
Source: Rummagene, which extracts columns of genes from supplementary tables. Genes are given as human symbols even where the study used another organism, and not in the table's order.

Column: Table1.XLSX-up_T_vs_N-Unnamed_0
Genes (459): ABCC11, ABCC3, ABI2, ABL2, ABTB3, ACOT8, ACSL3, ADCY3, ADGRF3, AGO3, AIMP1, AKAP9, ALDH1A1, ALDH1A3, ANKRD12, ANKRD27, ANP32E, ANXA9, AOPEP, AP4S1, APC2, ARHGAP29, ARIH1, ARMC5, ARPP19, ARRDC1, ASIP, ASPH, ATF5, ATOX1, ATP13A3, ATP2C2, ATRX, ATXN1L, BACE1, BBC3, BCAN, BCAR3, BCLAF1, BCS1L, BMAL2, BOLA1, BOP1, C11orf42, C12orf76, C14orf93, C1orf167, C22orf23, CA12, CALD1, CALHM2, CAPN7, CBLN3, CBR4, CBX5, CC2D2A, CCAR2, CCDC183, CCDC77, CCDC97, CCNB2, CCNI, CCR7, CD109, CD24, CD37, CDC25B, CDHR5, CDIP1, CEBPG, CENPF, CENPL, CENPX, CFAP126, CFAP157, CHML, CHP1, CHRAC1, CIBAR1, CIDEB, CLDN2, CNOT6, CRMP1, CSNK1A1, CSTF3, CTRL, CTSB, CXCL8, CYCS, DCBLD1, DCBLD2, DEFB131B, DENND11, DENND3, DGKD, DICER1, DNAH10, DNHD1, DPAGT1, DRC2, DRC3, DSE, DUSP16, DYNLL2, ECHDC2, EFHC1, EIF2AK2, EIF3F, EIF4G2, ELK4, EPAS1, EPHX1, ERBB3, ERMP1, ERO1A, ESCO1, FADS1, FADS2, FAM120AOS, FAM81A, FAR1, FBXL13, FBXO10, FDFT1, FEM1B, FER, FGD1, FLG, FNDC8, FOXO3, FSIP1, GAPDHS, GCFC2, GHRL, GLUD1, GNAT2, GNG12, GOLM2, GP1BA, GPX2, GPX3, GSK3A, GYS1, H1-4, H2BC15, HADHA, HDAC1, HDAC7, HDLBP, HELZ, HIPK2, HMBS, HMGCS1, HNRNPA1, HOOK2, HRNR, HSD17B6, IFT80, IGFL2, IL17RB, IL6ST, IMP3, IMPDH2, INCA1, INSL3, INTS11, IRF7, ITFG1, ITGA2, ITGAE, ITGAV, ITPRID2, JMJD4, KCNV2, KIF7, KLF10, KLLN, KNL1, KRT8, KYNU, LARP4, LBR, LCOR, LGMN, LIMD1, LIN7C, LNPEP, LPGAT1, LPP, LRP6, LRRC37A2, LYRM1, LYRM7, MACROH2A2, MBNL2, MDM2, MED16, MIA3, MINDY2, MKRN2OS, MLANA, MMS19, MOB1B, MRPL20, MRPL35, MRPL42, MSMP, MYADM, MYH11, MYO1F, MZF1, NBEAL1, NDUFA13, NDUFB2, NDUFB3, NDUFS1, NEDD4, NEK7, NHLRC2, NHP2, NHS, NIN, NIP7, NIT2, NMT1, NODAL, NOS3, NOSTRIN, NOXRED1, NPY4R, NQO1, NR1D1, NR3C1, NRDC, NUFIP2, OGFOD2, OPA3, PABIR3, PANK2, PAPPA, PARP9, PAX8, PCDH9, PCGF5, PDE4D, PDLIM5, PDZD8, PEX14, PFKFB2, PFKM, PGAM2, PHC3, PHIP, PHLDB2, PIK3C2B, PINK1, PLCD4, PLEKHA3, PLEKHA5, PLEKHG6, POLR3G, POMK, POU1F1, PPIA, PPME1, PPP2R1B, PPP4R2, PRDX1, PROB1, PRPF40B, PRPH, PRSS12, PRSS23, PSD3, PSMB7, PSMD12, PSME2, PTAR1, PTPN23, PTRHD1, RAB10, RAB15, RAB21, RAB26, RAD52, RCC1L, RDX, REDIC1, REV3L, RFK, RHOF, RIC1, RIC8A, RNF123, RNF169, RNF24, RNF40, RNH1, RNPEP, ROCK2, RPL24, RPL27A, RPL5, RPS6, RPTOR, RRAS, RRM2, RUFY1, SAR1B, SARM1, SBF2, SCD, SCLT1, SCT, SEC13, SERINC4, SERPINB3, SERPINB4, SERPINF1, SETDB1, SETX, SFT2D2, SGCE, SGSM3, SGTB, SIK2, SLC12A9, SLC25A22, SLC25A3, SLC26A1, SLC30A1, SLC35E4, SLC35F5, SLC46A1, SLC51A, SLC52A2, SLC7A11, SLFNL1, SMAD2, SMAD5, SMIM14, SNAI3, SNAP23, SNTB2, SOCS4, SOS1, SPAG4, SPATA21, SPATA31G1, SPATA7, SPCS3, SPDL1, SPDYE2, SPDYE21, SPDYE6, SPIRE2, SPOPL, SPRN, SPRTN, SPRYD7, SPSB2, SPTAN1, SPTB, SQSTM1, SRP9, SRSF9, ST3GAL6, STAG3, SUZ12, SYPL1, TAB3, TAF13, TAF6, TBL1XR1, TECPR2, TEKTIP1, TEX2, TFPI2, TGFB3, TGFBR1, THBS1, TM4SF1, TMC4, TMEM140, TMEM165, TMEM258, TMEM41A, TMEM80, TMPO, TMUB2, TMX3, TNFAIP8, TNPO1, TOR1AIP2, TP53I13, TP53TG5, TPM4, TRAM1, TRAP1, TRMT10B, TRPM2, TRPM7, TRRAP, TTC3, TTC31, TTC7A, TTN, TUBA4B, TXNRD1, TZMP1, UACA, UBAP1, UBE2G1, UBE2W, UBE3A, UBN1, UBXN7, UCHL5, UGDH, UQCC5, UTS2B, VEZF1, VEZT, VGLL3, VMP1, VPS35L, VPS37B, VPS4A, WAC, WDR24, WDR36, WDR74, WDR88, WRAP53, YWHAQ, ZACN, ZBTB20, ZC3H12C, ZEB1, ZFHX3, ZFP30, ZFP36L1, ZFX, ZKSCAN1, ZNF124, ZNF140, ZNF148, ZNF260, ZNF281, ZNF460, ZNF517, ZNF546, ZNF596, ZNF605, ZNF623, ZNF664, ZNF710, ZNF814, ZSWIM7

Column: Table1.XLSX-up_T_vs_N-Unnamed_20
Genes (460): ABCC11, ABCC3, ABI2, ABL2, ABTB3, ACOT8, ACSL3, ADCY3, ADGRF3, AGO3, AIMP1, AKAP9, ALDH1A1, ALDH1A3, ANKRD12, ANKRD27, ANP32E, ANXA9, AOPEP, AP4S1, APC2, ARHGAP29, ARIH1, ARMC5, ARPP19, ARRDC1, ASIP, ASPH, ATF5, ATOX1, ATP13A3, ATP2C2, ATRX, ATXN1L, BACE1, BBC3, BCAN, BCAR3, BCLAF1, BCS1L, BMAL2, BOLA1, BOP1, C11orf42, C12orf76, C14orf93, C1orf167, C22orf23, CA12, CALD1, CALHM2, CAPN7, CBLN3, CBR4, CBX5, CC2D2A, CCAR2, CCDC183, CCDC77, CCDC97, CCNB2, CCNI, CCR7, CD109, CD24, CD37, CDC25B, CDHR5, CDIP1, CEBPG, CENPF, CENPL, CENPX, CFAP126, CFAP157, CHML, CHP1, CHRAC1, CIBAR1, CIDEB, CLDN2, CNOT6, CRMP1, CSNK1A1, CSTF3, CTRL, CTSB, CXCL8, CYCS, DCBLD1, DCBLD2, DEFB131B, DENND11, DENND3, DGKD, DICER1, DNAH10, DNHD1, DPAGT1, DRC2, DRC3, DSE, DUSP16, DYNLL2, ECHDC2, EFHC1, EIF2AK2, EIF3F, EIF4G2, ELK4, EPAS1, EPHX1, ERBB3, ERMP1, ERO1A, ESCO1, FADS1, FADS2, FAM120AOS, FAM81A, FAR1, FBXL13, FBXO10, FDFT1, FEM1B, FER, FGD1, FLG, FNDC8, FOXO3, FSIP1, GAPDHS, GCFC2, GHRL, GLUD1, GNAT2, GNG12, GOLM2, GP1BA, GPX2, GPX3, GSK3A, GYS1, H1-4, H2BC15, HADHA, HDAC1, HDAC7, HDLBP, HELZ, HIPK2, HMBS, HMGCS1, HNRNPA1, HOOK2, HRNR, HSD17B6, IFT80, IGFL2, IL17RB, IL6ST, IMP3, IMPDH2, INCA1, INSL3, INTS11, IRF7, ITFG1, ITGA2, ITGAE, ITGAV, ITPRID2, JMJD4, KCNV2, KIF7, KLF10, KLLN, KNL1, KRT8, KYNU, LARP4, LBR, LCOR, LGMN, LIMD1, LIN7C, LNPEP, LPGAT1, LPP, LRP6, LRRC37A2, LYRM1, LYRM7, MACROH2A2, MBNL2, MDM2, MED16, MIA3, MINDY2, MKRN2OS, MLANA, MMS19, MOB1B, MRPL20, MRPL35, MRPL42, MSMP, MT-ND4L, MYADM, MYH11, MYO1F, MZF1, NBEAL1, NDUFA13, NDUFB2, NDUFB3, NDUFS1, NEDD4, NEK7, NHLRC2, NHP2, NHS, NIN, NIP7, NIT2, NMT1, NODAL, NOS3, NOSTRIN, NOXRED1, NPY4R, NQO1, NR1D1, NR3C1, NRDC, NUFIP2, OGFOD2, OPA3, PABIR3, PANK2, PAPPA, PARP9, PAX8, PCDH9, PCGF5, PDE4D, PDLIM5, PDZD8, PEX14, PFKFB2, PFKM, PGAM2, PHC3, PHIP, PHLDB2, PIK3C2B, PINK1, PLCD4, PLEKHA3, PLEKHA5, PLEKHG6, POLR3G, POMK, POU1F1, PPIA, PPME1, PPP2R1B, PPP4R2, PRDX1, PROB1, PRPF40B, PRPH, PRSS12, PRSS23, PSD3, PSMB7, PSMD12, PSME2, PTAR1, PTPN23, PTRHD1, RAB10, RAB15, RAB21, RAB26, RAD52, RCC1L, RDX, REDIC1, REV3L, RFK, RHOF, RIC1, RIC8A, RNF123, RNF169, RNF24, RNF40, RNH1, RNPEP, ROCK2, RPL24, RPL27A, RPL5, RPS6, RPTOR, RRAS, RRM2, RUFY1, SAR1B, SARM1, SBF2, SCD, SCLT1, SCT, SEC13, SERINC4, SERPINB3, SERPINB4, SERPINF1, SETDB1, SETX, SFT2D2, SGCE, SGSM3, SGTB, SIK2, SLC12A9, SLC25A22, SLC25A3, SLC26A1, SLC30A1, SLC35E4, SLC35F5, SLC46A1, SLC51A, SLC52A2, SLC7A11, SLFNL1, SMAD2, SMAD5, SMIM14, SNAI3, SNAP23, SNTB2, SOCS4, SOS1, SPAG4, SPATA21, SPATA31G1, SPATA7, SPCS3, SPDL1, SPDYE2, SPDYE21, SPDYE6, SPIRE2, SPOPL, SPRN, SPRTN, SPRYD7, SPSB2, SPTAN1, SPTB, SQSTM1, SRP9, SRSF9, ST3GAL6, STAG3, SUZ12, SYPL1, TAB3, TAF13, TAF6, TBL1XR1, TECPR2, TEKTIP1, TEX2, TFPI2, TGFB3, TGFBR1, THBS1, TM4SF1, TMC4, TMEM140, TMEM165, TMEM258, TMEM41A, TMEM80, TMPO, TMUB2, TMX3, TNFAIP8, TNPO1, TOR1AIP2, TP53I13, TP53TG5, TPM4, TRAM1, TRAP1, TRMT10B, TRPM2, TRPM7, TRRAP, TTC3, TTC31, TTC7A, TTN, TUBA4B, TXNRD1, TZMP1, UACA, UBAP1, UBE2G1, UBE2W, UBE3A, UBN1, UBXN7, UCHL5, UGDH, UQCC5, UTS2B, VEZF1, VEZT, VGLL3, VMP1, VPS35L, VPS37B, VPS4A, WAC, WDR24, WDR36, WDR74, WDR88, WRAP53, YWHAQ, ZACN, ZBTB20, ZC3H12C, ZEB1, ZFHX3, ZFP30, ZFP36L1, ZFX, ZKSCAN1, ZNF124, ZNF140, ZNF148, ZNF260, ZNF281, ZNF460, ZNF517, ZNF546, ZNF596, ZNF605, ZNF623, ZNF664, ZNF710, ZNF814, ZSWIM7

Column: Table1.XLSX-down_T_vs_N-Unnamed_0
Genes (270): ABI1, ABRAXAS1, ACAT2, ACSBG1, ACSM3, ACTMAP, ADAP1, ADCY7, AGBL5, AGT, AKT3, AKTIP, ANKRD37, ANKS1B, ARG2, ARHGEF38, ARL10, ARSG, ASTE1, ATG10, ATP6V1C2, B3GALNT2, B3GAT2, B3GNT4, BAG2, BAIAP3, BCCIP, BEST1, BMP6, C15orf40, C1orf56, C22orf15, CAPN12, CCDC175, CCDC39, CCDC85C, CCNE2, CCNH, CD74, CDC42SE1, CEBPZOS, CENPO, CENPU, CEP290, CEP295, CERKL, CFAP73, CIMIP2A, CLVS1, CMC1, CMTM7, CNP, CNTD1, COG1, COG5, COX11, CP, CRYBG3, CTBP2, CTSZ, CYFIP1, CYSTM1, DALRD3, DCAF6, DCTN2, DDIT3, DGUOK, DHX32, DIPK1B, DIS3, DKK3, DNAJC2, E2F5, EFCAB10, EIF2B1, EIF5A, EIF5B, ELP5, EME1, EMG1, EML5, ENO3, ENOSF1, ERI2, ESRRA, ETFBKMT, ETFDH, EXOSC9, FAM149B1, FAM161B, FANCI, FANCL, FAR2, FARP1, FBXO11, FKBP15, FSD2, GABPA, GADD45GIP1, GATC, GDF9, GFM2, GGACT, GGCX, GLIPR1, GNGT1, GNPDA2, GPRC5B, GPS2, GTF3A, GYG1, H4C9, HAS3, HEATR4, HIF1AN, HNRNPU, HOXD3, IAH1, IGFBP7, IK, ILK, IMMP1L, INTS8, ITGB1BP1, JMJD8, JSRP1, KANSL1L, KCTD2, KIF2A, KLHDC2, KMO, LCORL, LCTL, LENG1, LGALS8, LIG3, LNX1, LOC122455342, LRRC75A, LRTOMT, LSMEM2, MALSU1, MARS1, MATCAP1, MCF2L2, MCMDC2, MED31, METTL5, MKRN2, MLX, MMACHC, MRAP, MRNIP, MSH6, MXD3, MYL5, MYL6, NAXE, NCAPD2, NDUFAF2, NECAB1, NEMF, NKIRAS1, NME7, NOC2L, NOL7, NOP16, NRDE2, NSA2, NUDT17, OTUD4, PCCB, PCNX4, PDXDC1, PHC1, PIGF, PIH1D2, PIP4P1, PITPNA, PLLP, PLPP1, PMCH, PMFBP1, PMPCB, POLG, PPP1R13B, PPP1R14B, PPP2R5D, PRG4, PRICKLE3, PRPF39, PRRT3, PSMC3IP, PTCD1, PYROXD1, RABEP1, RAD1, RAD17, RBBP4, RBIS, RBM12B, RFC5, RHCE, RHOQ, RIOX2, RLIG1, RMND5B, RPAIN, RPF1, RPS29, RSPH10B, RSPH10B2, RUFY2, SAMD11, SAV1, SETD6, SH3D19, SLA2, SLC12A6, SLC15A3, SLC19A1, SLC24A5, SLC25A35, SLC39A9, SLC4A5, SLC5A2, SLC67A1, SLC9B1, SLIRP, SMCR8, SMPD4, SNAPC3, SNX22, SPDYA, SRR, SSB, STAB1, SULF2, SYCP3, TATDN1, TBCB, TMEM223, TMEM269, TMEM63A, TMEM97, TMOD3, TOR1A, TRAPPC13, TRIM59, TSNAX, TSPAN31, TUBB6, TUBGCP2, TVP23A, TXNDC17, UBXN11, UNC45A, UNKL, UQCC6, USP20, USP50, VCL, VRK2, WDR38, WDR55, YIPF2, ZBTB46, ZNF593OS, ZNF891, ZRANB1

Column: Table1.XLSX-down_T_vs_N-Unnamed_20
Genes (269): ABI1, ABRAXAS1, ACAT2, ACSBG1, ACSM3, ACTMAP, ADAP1, ADCY7, AGBL5, AGT, AKT3, AKTIP, ANKRD37, ANKS1B, ARG2, ARHGEF38, ARL10, ARSG, ASTE1, ATG10, ATP6V1C2, B3GALNT2, B3GAT2, B3GNT4, BAG2, BAIAP3, BCCIP, BEST1, BMP6, C15orf40, C1orf56, C22orf15, CAPN12, CCDC175, CCDC39, CCDC85C, CCNE2, CCNH, CD74, CDC42SE1, CEBPZOS, CENPO, CENPU, CEP290, CEP295, CERKL, CFAP73, CIMIP2A, CLVS1, CMC1, CMTM7, CNP, CNTD1, COG1, COG5, COX11, CP, CRYBG3, CTBP2, CTSZ, CYFIP1, CYSTM1, DALRD3, DCAF6, DCTN2, DDIT3, DGUOK, DHX32, DIPK1B, DIS3, DKK3, DNAJC2, E2F5, EFCAB10, EIF2B1, EIF5A, EIF5B, ELP5, EME1, EMG1, EML5, ENO3, ENOSF1, ERI2, ESRRA, ETFBKMT, ETFDH, EXOSC9, FAM149B1, FAM161B, FANCI, FANCL, FAR2, FARP1, FBXO11, FKBP15, FSD2, GABPA, GADD45GIP1, GATC, GDF9, GFM2, GGACT, GGCX, GLIPR1, GNGT1, GNPDA2, GPRC5B, GPS2, GTF3A, GYG1, H4C9, HAS3, HEATR4, HIF1AN, HNRNPU, HOXD3, IAH1, IGFBP7, IK, ILK, IMMP1L, INTS8, ITGB1BP1, JMJD8, JSRP1, KANSL1L, KCTD2, KIF2A, KLHDC2, KMO, LCORL, LCTL, LENG1, LGALS8, LIG3, LNX1, LRRC75A, LSMEM2, MALSU1, MARS1, MATCAP1, MCF2L2, MCMDC2, MED31, METTL5, MKRN2, MLX, MMACHC, MRAP, MRNIP, MSH6, MT-ND6, MXD3, MYL5, MYL6, NAXE, NCAPD2, NDUFAF2, NECAB1, NEMF, NKIRAS1, NME7, NOC2L, NOL7, NOP16, NRDE2, NSA2, NUDT17, OTUD4, PCCB, PCNX4, PDXDC1, PHC1, PIGF, PIH1D2, PIP4P1, PITPNA, PLLP, PLPP1, PMCH, PMFBP1, PMPCB, POLG, PPP1R13B, PPP1R14B, PPP2R5D, PRG4, PRICKLE3, PRPF39, PRRT3, PSMC3IP, PTCD1, PYROXD1, RABEP1, RAD1, RAD17, RBBP4, RBIS, RBM12B, RFC5, RHCE, RHOQ, RIOX2, RLIG1, RMND5B, RPAIN, RPF1, RPS29, RSPH10B, RSPH10B2, RUFY2, SAMD11, SAV1, SETD6, SH3D19, SLA2, SLC12A6, SLC15A3, SLC19A1, SLC24A5, SLC25A35, SLC39A9, SLC4A5, SLC5A2, SLC67A1, SLC9B1, SLIRP, SMCR8, SMPD4, SNAPC3, SNX22, SPDYA, SRR, SSB, STAB1, SULF2, SYCP3, TATDN1, TBCB, TMEM223, TMEM269, TMEM63A, TMEM97, TMOD3, TOR1A, TRAPPC13, TRIM59, TSNAX, TSPAN31, TUBB6, TUBGCP2, TVP23A, TXNDC17, UBXN11, UNC45A, UNKL, UQCC6, USP20, USP50, VCL, VRK2, WDR38, WDR55, YIPF2, ZBTB46, ZNF593OS, ZNF891, ZRANB1
